Source: Rummagene, which extracts columns of genes from supplementary tables. Genes are given as human symbols even where the study used another organism, and not in the table's order.

Genes (199): HGFAC, UBA5, ZNF827, MSANTD1, VEGFA, PALLD, OAZ2, SEMA5A, HSD17B12, DDX60L, DMTN, KDELR2, ZFPM2, DHX58, MORN1, CDH13, TMED10, KCNH4, PLCG2, UTP11, BCAR1, FNDC3B, PLEKHG1, FAM47E, DHX38, HOXC4, C1S, SCARB1, TSPAN14, DNAJC13, OPTN, MSL2, ABCG8, RASD1, ARHGAP26, DOK2, DAB2IP, CASQ2, MAD2L1, PCID2, PRXL2A, GNPAT, PLCG1, RTP3, STN1, FHL3, XPO7, PPP2R3A, CCNL1, NEURL2, RGS12, SERPINA2, RAB11FIP4, PRIM2, CUL4A, ATP1B1, UTP25, ACAD11, OR52B6, KLF4, MAP1S, STBD1, TENT5A, FCHO1, COLGALT1, UMPS, SKI, RASGEF1B, ZNF589, TFPI, PLCH2, NPHP3, PLEKHA1, EFCAB5, CAMSAP2, RHOA, GOSR2, ASZ1, CTTNBP2, NKIRAS2, MAD1L1, BMAL1, BEND6, LMOD1, APOA1, COL6A3, SSH2, HNF1A, CALCRL, PRDM16, ALS2CL, MYO1G, ANKRD13B, BMP1, PECAM1, PDS5B, DAGLB, FIGN, SFTPC, FAM220A, TMEM63B, RPL17, CENPW, ZNF335, TNS1, RER1, HHAT, PROCR, PCNX3, NCK1, SERPINH1, BACH1, SEPTIN11, HLA-C, PARP12, NAT2, MIER3, CAPN9, KAT2A, IYD, MAP4, THSD7A, ZPR1, HNRNPD, TRIM5, CDC25A, UNC5C, HLA-B, HDGFL1, SHROOM3, MAT1A, ZHX3, ZNF831, HTRA1, TOP1, COPRS, MRPL14, TMEM247, PHYHIP, AGT, ADTRP, ARHGAP42, TIPARP, CDKN1A, PRDM8, APOA5, C12orf43, PLTP, STAG1, CENPN, NDUFA12, SPINK8, MAP3K1, FOXC1, TAS2R1, CORO6, PEMT, PSMA3, NUDT5, RAC1, OR52N1, ACAA2, TRIM22, MANEAL, RBPMS2, GHDC, TDRKH, SERPINA1, PEX10, RAB23, RAB5C, ARHGEF26, CCM2, TRIM6, GIT1, MAP3K7CL, HCRT, HNRNPUL1, JCAD, PI16, CDC123, TGFB1, TMEM106B, VAMP5, INPP5B, PRKCE, NGF, CFTR, SERTAD4, FGD6, DNAJC7, SF3A3, APOC3, DST, N4BP2L2, MCF2L, PCIF1, ARID4A, SH3PXD2A
Column: elife-82459-supp3.xlsx-Supplementary_File_3f-Unnamed_1
Caption: genes associated with natural variations of CVe of cardiac performance (Figure 4—source data 1, **Supplementary file 3a**)  Data on GWAS for CVe traits and data from GWAS for human cardiac traits used for enrichement analyses.(a) Summary table of genes associated with cardiac traits CVe, computing data from Fast LMM (single marker GWA), and FastEpistasis (Epistasis GWA). Raw data are provided in Figure 4—source data 1. Fly Base gene numbers (FBgn), gene symbol, and method from which the associated gene was identified are indicated. Corresponding quantitative traits and Gene Ontology (molecular function) annotations are provided. The genes found in both single marker and epistasis GWA are labeled in red. (b) List of the 92 genes found associated with both mean and CVe of cardiac performance traits. (c) Lists of all variants associated with CVe and mean identified by FastLMM and FastEpistasis and overlap between both lists. (d) Functional enrichment analysis performed on the 566 genes from FastLMM and FastEpistasis analyses, all CVe traits merged (a), using g:GOSt from G profiler. Parameters used were as follows: Background: all annotated genes/selected GO terms size >5 and <500. (e) Enrichment analysis (hypergeometric distribution calculations) for genes identified in a global RNAi screen for heart function (Neely et al., 2010). (f) Human genes found associated with coronary artery diseases (CAD) in genome-wide associations studies (GWAS). Human gene ID, SNP ID (when available), and original article describing the association are indicated. (g) Drosophila orthologues of human CAD genes identified using DIOPT. (h) Human genes found associated with cardiac traits in GWAS. Human gene ID, SNP ID (when available), quantitative trait analyzed for association, and original article describing the association are indicated. (i) Drosophila orthologues of human cardiac traits genes identified using DIOPT

Genes (240): MRPL14, SLC22A4, HNRNPD, PCSK9, PCNX3, MAP1S, CAMSAP2, NKIRAS2, MAT1A, CENPW, PEMT, CDHR4, XPO7, HDGFL1, FURIN, CAPN9, ZFPM2, TCTA, CTTNBP2, HTRA1, TMEM63B, HNRNPUL1, SKI, ASZ1, PCIF1, OAZ2, DOK2, ARHGEF26, TNS1, MAP3K7CL, ALS2CL, PARP12, ABCG8, NGF, NAT2, UBA5, PI16, PRIM2, RHOA, PALLD, MCF2L, TMEM247, COLGALT1, ZHX3, PLCG1, TRIM22, NPHP3, RASD1, N4BP2L2, SF3A3, DMTN, KLHDC8B, KLF4, SFTPC, CUL4A, TOP1, MAP3K1, HCRT, GHDC, FAM220A, TGFB1, BMAL1, NDUFA12, CDC25A, PLCG2, OR52N1, SERPINH1, PLEKHG1, RGS12, CYP17A1, FGD6, MSANTD1, RAB11FIP4, PSMA3, MAD2L1, CENPN, FNDC3B, RAB5C, PRKCE, FHL3, ACAA2, DST, LMOD1, MIER3, TRIM5, TENT5A, PRXL2A, ACYP1, HDAC9, CORO6, FIGN, SERTAD4, INPP5B, MANEAL, FLT1, LPA, PLCH2, DDX60L, UNC5C, EFCAB5, HOXC4, DAB2IP, UTP25, HGFAC, GOSR2, PLTP, ZPR1, PDE5A, TSPAN14, RAC1, PPP2R3A, FAM47E, PDS5B, ZNF831, IYD, MAP4, BACH1, COPRS, SH3PXD2A, MSL2, OR52B6, GNPAT, MRPS6, ATP2B1, MORN1, APOC3, RAB23, KCNH4, EDNRA, ZNF335, HNF1A, OASL, DDX59, COL4A1, PHYHIP, RASGEF1B, PLEKHA1, UTP11, RER1, ZNF827, PRDM8, ITGB5, DNAJC13, PHACTR1, C12orf43, STN1, HLA-DQB1, FGF5, THSD7A, TRIM6, COL6A3, TMEM106B, RPL17, AGT, IL6R, CCDC97, ATP1B1, B9D2, CFTR, NCK1, CCM2, CXCL12, OPTN, LIPA, PCID2, ARID4A, TFPI, KDELR2, RBPMS2, ADTRP, PROCR, TAS2R1, NEURL2, ZNF589, PECAM1, SERPINA2, HLA-B, VEGFA, APOA1, SCARB1, TIPARP, VAMP5, ACAD11, SHROOM3, HLA-C, UMPS, CDKN1A, AMT, CCNL1, ANKRD13B, STAG1, NEK9, TSBP1, KCNK5, KAT2A, BEND6, MRAS, RTP3, FCHO1, RPS6KL1, SPINK8, TDRKH, SERPINA1, PRDM16, BCAR1, DHX38, CALCRL, ZC2HC1C, HSD17B12, STBD1, SMG6, PLPP3, TMED10, SEMA5A, GIT1, WDR35, CDC123, DAGLB, CASQ2, FOXC1, JCAD, SSH2, DNAJC7, PEX10, GUCY1A1, DHX58, MAD1L1, NUDT5, APOA5, EIF2B2, MYO1G, ZEB2, DHX36, ARHGAP42, ARHGAP26, APOB, BMP1, CDH13, HHAT, C1S
Column: elife-82459-supp3.xlsx-Supplementary_File_3g-Unnamed_1

Genes (264): SH3PXD2A, MAP1S, TENT5A, TDRKH, PLEKHG1, KLHDC8B, BEND6, ARHGAP42, HLA-DRB5, CDH13, PCID2, FAM220A, PI16, AGT, OAZ2, APOA1, ZFPM2, SF3A3, MSL2, PSMA3, RASGEF1B, PPP2R3A, DHX38, SCARB1, RER1, TAS2R1, NKIRAS2, PARP12, ARHGEF26, HNF1A, SEPTIN11, DAB2IP, RAB11FIP4, LPA, TGFB1, PDE5A, N4BP2L2, APOE, CAPN9, CUL4A, LDLR, KDELR2, RASD1, HNRNPD, STN1, PLPP3, KCNK5, FHL3, NCK1, DHX58, FGF5, COL4A1, APOC3, SKI, BACH1, CDC123, ACAA2, MYO1G, TRIM6, PCNX3, ZPR1, BCAP29, ZC2HC1C, TMED10, FURIN, MAP3K1, PROCR, ZNF831, HLA-B, HLA-C, MIA3, MAP4, NUDT5, COPRS, CENPN, TMEM63B, UMPS, ALS2CL, MRPL14, RHOA, PRDM16, CXCL12, HTRA1, HHIPL1, FAM47E, PRDM8, PCSK9, GUCY1A1, UBA5, RBPMS2, SERPINA2, MANEAL, UTP11, CASQ2, CALCRL, IL6R, ZC3HC1, WDR35, ANKRD13B, COL6A3, CDC25A, ADTRP, C1S, TNS1, XPO7, ACAD11, TMEM106B, EFCAB5, OR52N1, SEMA5A, MORN1, ZEB2, PRKCE, TRIM22, LPL, SFTPC, SERPINA1, RTP3, EDNRA, CENPW, HDAC9, PRXL2A, ITGB5, TFPI, PDS5B, HDGFL1, PLCH2, ADAMTS7, HOXC4, GIT1, ZHX3, ZNF589, PEX10, HCRT, TCTA, VAMP8, LMOD1, DOK2, NAT2, DDX60L, PHYHIP, MAD1L1, FCHO1, TSPAN14, APOB, IYD, SH2B3, CCM2, BRAP, CCDC97, SHROOM3, HLA-DRB3, RAC1, CYP17A1, NPHP3, ABCG8, CORO6, ATP1B1, MRAS, STAG1, DMTN, RGS12, PECAM1, RAB5C, DNAJC13, ACYP1, MAD2L1, GHDC, TRIM5, RPS6KL1, ASZ1, PEMT, PLCG1, KLF4, SERPINH1, SPINK8, UNC5C, ATP2B1, MAP3K7CL, EIF2B2, CFTR, LIPA, CDKN1A, UBE2Z, OPTN, JCAD, OR52B6, RPL17, PRIM2, WDR12, ARID4A, SORT1, NEURL2, DHX36, TCF21, TMEM247, FOXC1, UTP25, THSD7A, PCIF1, HNRNPUL1, PALLD, CCNL1, C12orf43, ANKS1A, BCAR1, OASL, DNAJC7, HSD17B12, MSANTD1, DST, ABO, SMG6, TRIB1, MRPS6, STBD1, KCNH4, HLA-DQB1, FIGN, COLGALT1, NDUFA12, FLT1, MAT1A, RAB23, NEK9, PLCG2, MIER3, KAT2A, DAGLB, HGFAC, TIPARP, SLC22A4, DDX59, ZNF335, BMP1, PDGFD, NGF, FGD6, SERTAD4, AMT, PLTP, BMAL1, MCF2L, CAMSAP2, TSBP1, B9D2, TOP1, INPP5B, APOA5, PLG, ZNF827, PHACTR1, VEGFA, GOSR2, CDHR4, ARHGAP26, SSH2, HHAT, GNPAT, HLA-DRB1, VAMP5, PLEKHA1, FNDC3B, CTTNBP2
Column: elife-82459-supp3.xlsx-Supplementary_File_3g-Unnamed_6

Genes (820): TNFSF12-TNFSF13, PSMB7, MANSC4, FRMD4B, MKLN1, DDX25, LMO4, BTD, ESRRG, PLCL1, MLLT3, FEN1, EDNRA, FHOD3, AMH, CCDC43, SOX15, PTGDR2, ANKRD9, TSR1, CHRDL2, TFEB, ESR2, KCNN3, DERL3, MTSS1, FAM20A, SORL1, ATXN2L, RHOT2, RYBP, SLC4A7, SPATS2L, CDH2, SOX4, MYO18B, SGIP1, SSBP3, MCPH1, PRDM16, BNIP1, MICU2, SNX6, ZNF358, DEK, ZSCAN2, PLXNA2, HSF2, ARHGAP10, OBSCN, NDUFB10, GLUL, DCUN1D2, SP3, MYBPHL, PLCXD2, FAM227A, WWOX, GPR22, KIF3C, FERMT2, ZFPM1, FPR1, APOC1, MTHFD1, CD36, FAM186A, DSP, ADAMTS5, XPO1, NALF1, CALM2, NAV2, EXOG, PDCD2L, PAPOLB, EPAS1, GYPC, ID2, MYZAP, PKP2, FAT1, PRDM6, B3GNT7, MYH7, USP40, SIRT1, CDC23, RAB29, EFCAB5, ATP5F1B, THRB, MESP2, CD46, MEIS1, TTN, JCAD, FGF1, TNS2, RADIL, PREP, C19orf47, ICMT, GFRA3, HOXC5, EBF1, PKP1, RPS2, WDPCP, DCHS2, CDH11, SLC35F1, TAFA2, RHBDD1, SGCG, ITGA6, KCNB1, PHTF2, ADAM11, SUPT16H, RHBDL1, RHOA, MITF, TMEM44, TRPM7, DAG1, MAPKAP1, CAMK2G, MRPS30, NME5, COLQ, MYBPC3, PHACTR1, ZNF436, C1orf185, TMEM258, FBRSL1, NADK, SLC39A13, AGAP5, LITAF, RNF11, ADRB1, ANGPT1, TRAK1, BAG1, GMPR, NTMT2, LPAR1, WT1, VTI1A, CDH17, BEST3, FYN, WNT8A, MET, EOMES, GARRE1, SLC22A23, EXOC6, DES, SUN2, ZSWIM8, LMAN1L, GNAQ, ZEB2, CREB5, MZB1, RBM19, FOXN3, MYPN, RPL3L, RGS6, KCNN2, HCN4, FADS2, ALPK3, HEY2, CEP120, MS4A15, LSM3, FAAP20, MCRIP2, ARHGAP42, UBE2V2, PRRX1, ATP1B1, HCK, AGO2, TKT, MFHAS1, SIPA1L1, CAND2, LDB3, NDST4, SFMBT1, TBX20, YWHAE, SLC8A1, GPATCH2, MMP11, ABLIM3, CCDC54, ADAMTS18, RSBN1L, CHCHD10, FPR3, WIPF1, SLC9D1, CEP68, USP3, ZNF219, MESD, COL3A1, ARHGAP26, LAMB2, ENTPD1, SPATA24, CACNB2, ARMH3, RFX4, GCKR, ASAH1, MAPRE2, SSPN, LAPTM4B, TRIM63, RSPO3, SH3PXD2B, WNT11, SEMA3C, SLC41A1, COQ5, BAIAP2, DOK2, ZFPM2, LRCH1, ATP1A2, HOXC6, CFL2, MED13L, SGK1, DPM3, SEMA3F, POLR2A, MAP3K10, CAV1, DPPA4, KLHL42, CEMIP, ITIH4, SFRP1, CACNA1C, PHF11, PLCE1, TBCA, RAPSN, ABCA8, ROS1, ACHE, EEF1A2, AGBL4, MAST2, DGLUCY, LIMA1, FTO, PRKAR2A, DPF3, CCNL1, TFPI, SORBS1, SRARP, USP8, CPNE8, ARHGEF40, NEK10, RASSF3, MESP1, HEATR5B, SLC9B1, SNRNP27, MRPS28, JAZF1, TBX3, PITX2, RAI14, SEC31B, GORAB, FETUB, EPHB4, WNT3, NPPA, GMEB2, TRIM38, MIX23, CRIM1, HRCT1, ZNF592, DNAH10, NUDT13, KCNRG, LPA, EMILIN3, LMTK1, MYLK, HSPG2, KCNQ4, COL4A4, INTS7, SLC4A4, CASZ1, UACA, RPS12, KBTBD11, GOLM2, TMX2, RFFL, IRX4, GPBP1L1, FAM110D, RAPGEF2, SUCLG1, PIK3R3, PSMG4, ANO1, JMJD8, MEIS2, GJA1, TRPM3, ANKRD13A, ARIH2, REEP3, COL4A3, TRDN, KLHDC8B, ATRN, CLPB, CDH13, GPNMB, ATP2A1, DEFB136, JSRP1, SGK3, CAMK2D, FAM219B, PTPN3, MMP15, HYAL2, NSRP1, IL17D, CFAP74, PROM1, SH2B1, PPP1R3B, FNDC3B, COG5, CELF1, DACT1, NR3C1, ERC2, MYOT, MYH6, GNG11, KLF12, LYPLAL1, SNRNP70, KLF5, HERPUD2, VGLL2, KCNA2, E2F6, FBXO32, KCNJ2, CDKN2C, CFDP1, GTPBP1, ABO, TMEM52, GNB4, CAV2, ZMIZ1, USP25, FLNC, CCDC141, CTAGE1, ECSCR, TP53I11, CLCN6, PTPN12, FBXL22, HERC1, SAP30L, ARHGAP24, SLC30A2, KDELR3, SH3PXD2A, OLFML2B, RBM6, JOSD1, PDZRN3, TBX5, SLIT2, PROX1, RNF207, AK7, SLC50A1, CCDC136, SESN3, WDR1, SLC38A2, TBC1D10B, NDRG2, TRIM2, TRANK1, WDR90, RNF151, UFSP1, CELSR2, PUS3, IGFBP3, GPI, QRICH1, COL17A1, SMARCB1, XRCC4, CACNA1G, KCTD1, XPO7, SRR, SPEG, PRKAR1A, SMYD3, ENAH, TCEA3, CDC14B, PI16, DPT, ALDH18A1, SLC25A26, YPEL2, AXL, PILRA, EDEM2, MPI, FADS1, TFAP4, MTHFR, TOMM22, CYP2S1, KLHL3, TNFSF12, SYT10, HOXC4, TRIP6, PTK2, SPI1, XXYLT1, CTNNA3, VCL, CLCNKA, ST7, KDM3A, NPR3, HYLS1, WARS2, PLPP4, KCNIP4, NFIA, SOX5, SLC27A6, MAP3K7CL, DGKD, USP50, UST, RBM38, RBPMS2, GMPPB, SPCS3, TNS3, RNF24, SAXO5, EPS15, AZIN1, SHH, SLC16A12, HBP1, ATXN1, KLHL38, ZWINT, MYH7B, SPOCK2, KRR1, MST1R, SYNPO2L, SLC35E2B, HAND1, NGDN, ANPEP, DENND5B, GINS3, SLC2A1, WIPI1, RXRG, CNKSR1, PPARGC1A, MYOCD, PRKCD, CALU, NUCKS1, SURF1, BAZ2A, C8orf44-SGK3, TMEM245, SLC25A46, CALML6, CYP26C1, SCN10A, DALRD3, WTIP, KAT6B, KIAA1755, NECTIN2, MYH11, TRIM8, DBH, PHLDA1, MYL11, PILRB, DAB1, CACNA1D, UBE3A, BMP2, LRMDA, IFRD1, PLEKHA6, CRK, FGFR1, CDKN1A, CBX4, REEP1, CHMP5, CCT8, ANKRD28, ZHX3, GBF1, SSH2, ATP2A2, HMGA2, TMEM135, CA8, KCNA7, HAND2, HTR2A, INKA1, KCND3, KIF5B, EIF4B, GRM7, EPHA3, XPO4, ACP2, PMVK, ZNFX1, PLPP7, RPP25, ZFC3H1, LHX3, LTBP3, ALDH8A1, SYNE2, FGGY, XCL1, FBXO8, CGA, AMT, CDK6, APOE, CCDC170, GSDMB, AMZ2, GOSR2, KCNJ5, MRTFB, NUFIP2, UBE2R2, NCOA2, STRN, DDX17, IP6K1, SETD6, SMG6, EFNA1, GCOM1, BAG3, KRTCAP2, PPIP5K2, LRIG3, NME7, PROB1, OR8B8, RNF10, OPN1SW, JADE2, KCNE1, IGF1R, FAM241A, PRKCA, MYOZ1, PAM, TUBA8, CREBBP, SLIT3, KDM1B, MED19, CCNG1, CILP, GNAI2, HLA-DQA1, PPIL1, BCAT1, GJA5, ZNF800, SMAD7, PALLD, CORO6, MYO1C, HDGFL1, RPL22, LSMEM1, SETBP1, USP34, FNDC1, MCTP2, GIPC2, HIP1R, FXR2, FOXP1, TMEM182, ZFHX3, SHOX2, CYTH1, CDIN1, NKX2-5, RPGRIP1, ADCK1, PALMD, FLRT2, SCYL1, RAI1, GSS, FAF1, KLHL7, HABP4, STUB1, PLN, PLEC, ADAR, COX5A, MAPT, HSPA4, ADTRP, HSD17B6, CTNND1, PIBF1, GRIK2, CCBE1, NR3C2, TESK2, ORMDL3, AOPEP, LRIG1, SERTAD2, GTF2IRD2, TEKT3, FAM13B, STN1, PHLDB2, ARNT2, DGKB, PPFIA2, DPYSL5, CD34, GALNT8, ARHGAP19, RNF220, SCMH1, ANXA4, CNOT1, EPHA7, BCL11A, SUFU, HLA-DPA1, CARMIL1, CTNNAL1, GATA4, TNNT2, CASQ2, MAPRE3, GRID1, PPP2R3A, NEXN, CUL4A, MUC3A, MAST4, CNTNAP2, TSC22D2, OSBPL6, C10orf71, NRBF2, LSMEM2, LGR5, SMARCAD1, NRG3, SH3RF2, IL25, SPTBN1, DBF4B, GATA6, CYP26A1, SLC24A2, SLC23A1, LMF1, ATP1B3, IGF2BP3, SNX7, DCST2, SMAD3, TPD52, FGF5, LIG3, SKI, SEC24C, MAP2K4, RAF1, KCNQ1, PDLIM5, NOS1AP, FKBP7, MADD, REC114, TRIB2, MYRF, IRF2BPL, SF3A2, PPFIA4, ZNF462, HRG, JMJD1C, SENP2, IFT81, EHBP1, GTF2I, MEX3C, FAM184A, UBE4B, SCN5A, FIGN, FGFR2, NACA, HSPB7, RIPOR2, CDH6, EEF1AKMT1, NR1H3, CHRNA1, AKAP6, NOVA1, GMCL1, HACD2, SLC4A3, USP36, CBY1, NDRG4, WDR49, PDE3A, FNDC3A, KLHL1, TERF2IP, ATXN2, LRRC74A, HDDC2, ZPBP2, RNF144B, CWC27, MBOAT1, DKK1, LOXL1, STAU1, LRRC4B, YTHDC2, CBX8, RBM20, ATF1, EHBP1L1, NOVA2, CEP85L, NEURL1, ALG10B, CDC123, TAB2, LRRC10, ERBB4, CHRM2, KCNH2, RBMS2, WNT5B, TLE3, SRL, ANKRD1, ZNF48, MLF1, MEF2D, ZDHHC5, MAP3K11, GOPC, MCOLN1, ACVR2B, TMEM115, ZBTB7B, PMP22
Column: elife-82459-supp3.xlsx-Supplementary_File_3h-Unnamed_1; elife-82459-supp3.xlsx-Supplementary_File_3i-Drosophila_orthologues_of_human_cardiac_traits_genes_Supplementary_File_3h_identified_using_DIOPT_https_www_flyrnai_org_diopt

Genes (824): ADTRP, MYBPHL, ZFPM1, PTGDR2, SLC16A12, HEATR5B, PIBF1, TNNT2, HRG, SH2B1, PKP2, RNF144B, IRF2BPL, IFRD1, MKLN1, CAMK2G, DALRD3, ZNF436, MEIS1, FHOD3, RBM6, TNS3, FLNC, GMEB2, MCOLN1, WWOX, MIER3, NAV2, CHCHD10, PUS3, HOXC4, SRL, TRPM7, SHH, EFCAB5, TLE3, GLUL, WNT8A, TBC1D10B, INTS7, CDC14B, FAM227A, GPBP1L1, HAND2, DPF3, BEST3, MYH11, EPAS1, CALM2, SRR, UBE3A, CELF1, LMTK1, CEP120, SSH2, SLC50A1, PAM, CDIN1, CASQ2, SAXO5, MAP3K7CL, NADK, CDKN1A, HLA-DPA1, ANPEP, ATXN1, NOS1AP, PI16, SYT10, CTNND1, NDST4, KCNE1, RPGRIP1, POLR2A, USP3, DACT1, SORBS1, NGDN, TAB2, NRBF2, MESP2, HSPB7, FOXP1, SNX7, MET, MYZAP, KCNIP4, GRIK2, PLPP4, RBMS2, RNF11, SLC4A4, SLC41A1, ZFHX3, OBSCN, SUCLG1, SPTBN1, CEP68, LMAN1L, CHRNA1, MITF, STN1, ZNF800, PMVK, SUFU, CACNA1G, SUN2, NR1H3, NUCKS1, SIPA1L1, CCNG1, CTNNAL1, GTF2I, TAFA2, COL4A4, MS4A15, LHX3, ZWINT, AGBL4, DDX17, JPT2, GNAI2, TSR1, SLC4A7, STUB1, SNRNP70, FNDC3B, GSDMB, REEP3, IL25, SMARCAD1, SLC27A6, LIG3, NEXN, HRCT1, CTAGE1, MMP11, RPL3L, WT1, AOPEP, ADRB1, ZHX3, SH3PXD2A, HABP4, CCBE1, DCHS2, MICU2, WIPI1, ANKRD9, FBRSL1, BMP2, KLHL38, LRRC10, ARMH3, NDRG4, MAPKAP1, COQ5, PRKAR1A, SMAD7, CELSR2, LMF1, SKI, KRR1, SAP30L, ITGA6, ESR2, DGKB, CREB5, NR3C1, GPR22, PPIP5K2, MEF2D, ITIH4, IL17D, NDUFB10, PALMD, DCST2, CALML6, DENND5B, CCDC141, TBX20, ALPK3, EIF4B, VGLL2, TMX2, TMEM182, LDB3, SGCG, ZPBP2, FEN1, PDZRN3, HCK, PILRB, TRIP6, LRMDA, USP25, CACNA1D, IP6K1, MLF1, COL3A1, RAPGEF2, SLC38A2, BAIAP2, PPP2R3A, SLC35F1, LSM3, RNF220, KDM1B, PRRX1, LAPTM4B, UACA, LRRC4B, USP34, HSPG2, SLIT2, PIK3R3, SERTAD2, ASAH1, PKP1, GPNMB, CNTNAP2, SMG6, EOMES, KCNQ1, AGO2, MYO18B, MBOAT1, GIPC2, MEX3C, PHF11, FAM110D, TBX3, RYBP, EPHA3, DNAH10, INKA1, JADE2, FBXL22, FBXO32, FIGN, ALDH8A1, ANO1, GMCL1, MRPS28, SFMBT1, LYPLAL1, MANSC4, HTR2A, MAPRE2, HSPA4, ARNT2, MST1R, TMEM245, HDGFL1, MFHAS1, USP8, RHBDD1, ID2, AMH, PPARGC1A, ZEB2, ENAH, PALLD, LSMEM2, PLCXD2, DPT, XPO1, SGK1, CDC123, PITX2, KIF3C, WARS2, MYPN, DSP, EMILIN3, CARMIL1, CDH13, WDR1, PREP, ALG10B, TRDN, USP40, KCNJ2, PPFIA2, LSMEM1, PSMB7, CPNE8, MTSS1, TMEM135, GTPBP1, YPEL2, CDH2, AGAP5, SLC24A2, RXRG, EBF1, IGF2BP3, SF3A2, TRIB2, TRIM63, SLIT3, ADAMTS5, SH3PXD2B, ZNF358, HEY2, RAPSN, PAPOLB, LMO4, TBX5, CYP2S1, WNT3, MADD, PHTF2, TNS2, SSBP3, CACNB2, COLQ, GJA1, ARHGAP26, KCNH2, PROB1, LIMA1, QRICH1, DDX25, MAPRE3, WTIP, RFX4, FYN, MZB1, EHBP1L1, ZNF219, NSRP1, GJA5, KCNQ4, NACA, ANKRD1, SCN5A, CEMIP, JAZF1, RSBN1L, TMEM258, RNF151, OSBPL6, LITAF, BAG1, UBE2V2, KLHL42, MCTP2, SLC25A46, IRX4, COX5A, YTHDC2, SLC25A26, RPL22, FGF1, CCDC54, DPM3, SRARP, MTHFR, GMPPB, SLC23A1, MCPH1, FKBP7, CGA, RGS6, KDELR3, GPI, FAF1, SYNPO2L, CORO6, USP50, TTN, UBE4B, DBH, LRRC74A, ALDH18A1, TNFSF12-TNFSF13, ACHE, SOX15, CRIM1, PTK2, CA8, EXOG, TOMM22, RSPO3, JMJD8, TRPM3, GPATCH2, HIP1R, KLHL3, RBM38, MYOCD, GRM7, PHLDB2, XCL1, ZFC3H1, SPATS2L, LRIG3, SUPT16H, NALF1, PLCL1, ROS1, KLHL7, PLEC, GOSR2, B3GNT7, TFAP4, CNOT1, FGFR2, PRDM6, CAMK2D, JOSD1, TRANK1, RPS12, FGF5, HBP1, MAST2, MYOZ1, TRAK1, MPI, MAPT, TFEB, TCEA3, RASSF3, NTMT2, TFPI, RNF24, SNRNP27, ATF1, MCRIP2, C8orf44-SGK3, CD46, APOC1, ERC2, CFL2, ATP5F1B, KCNA7, RAI14, SIRT1, NUFIP2, E2F6, FXR2, FNDC1, KBTBD11, REC114, MRPS30, ZNFX1, DKK1, IGFBP3, SP3, RADIL, CBX8, ECSCR, SETBP1, ATXN2L, CHMP5, GCKR, BAZ2A, KIAA1755, PDCD2L, C10orf71, BAG3, MAP3K10, HCN4, UBE2R2, TRIM8, CD34, MAP2K4, GATA6, GALNT8, LRCH1, YWHAE, LTBP3, CLPB, MYO1C, LRIG1, RAB29, KIF5B, GBF1, PTPN12, ORMDL3, NOVA2, ATP1B3, ZDHHC5, DGLUCY, CCDC136, SETD6, C19orf47, RPS2, ADAM11, ARHGAP24, DAG1, FAM20A, AXL, GOPC, ACP2, RNF207, AMZ2, GYPC, OPN1SW, NEURL1, KCND3, PDLIM5, RHOT2, LPA, SMAD3, ESRRG, FPR1, HSD17B6, MESD, SEC31B, CDKN2C, BCAT1, LPAR1, ANGPT1, EDNRA, DEK, KCNB1, TESK2, GORAB, CALU, ICMT, FAM219B, KDM3A, SPEG, MYBPC3, CASZ1, FETUB, SFRP1, WIPF1, MYH7B, SMYD3, GTF2IRD2, KLF5, WDR90, PROX1, EPHB4, ATP1B1, ADAMTS18, GOLM2, ATRN, TMEM44, KAT6B, XPO7, ADCK1, ARHGAP42, SLC35E2B, CAND2, IFT81, TUBA8, CDC23, MRTFB, SORL1, NME7, AMT, CREBBP, HACD2, ADAR, HERC1, ZNF462, AZIN1, PPIL1, PILRA, ZBTB7B, KRTCAP2, DPPA4, KLF12, CBY1, FOXN3, NRG3, RAI1, RBPMS2, ZSCAN2, NDRG2, DEFB136, CRAMP1, TRIM2, UFSP1, HERPUD2, SLC9B1, FADS1, FAM13B, PTPN3, MYRF, ANKRD13A, SCMH1, DGKD, IGF1R, MED19, RHBDL1, SEMA3C, MYH7, MLLT3, PLN, MED13L, SHOX2, GMPR, GRID1, EFNA1, EPHA7, CCT8, NKX2-5, ENTPD1, ABCA8, FTO, OR8B8, KCTD1, PPFIA4, MYH6, WDR49, CD36, SEMA3F, DCUN1D2, ZNF592, FAAP20, FERMT2, ARHGAP19, BCL11A, STRN, PPP1R3B, NOVA1, SENP2, GNB4, ABO, SLC2A1, FBXO8, XRCC4, PRDM16, CHRM2, AKAP6, SNX6, CLCNKA, ARHGAP10, GATA4, HYLS1, COL17A1, TSC22D2, XXYLT1, ZSWIM8, ACVR2B, VCL, EXOC6, KCNN3, JMJD1C, THRB, CHRDL2, MAP3K11, CILP, MYOT, CACNA1C, HYAL2, FNDC3A, ANKRD28, NUDT13, KLHL1, KLHDC8B, RHOA, HSF2, FRMD4B, MAST4, EEF1AKMT1, TP53I11, LAMB2, ZMIZ1, HMGA2, DAB1, PROM1, MESP1, KCNN2, REEP1, HOXC5, AK7, KCNA2, ANXA4, USP36, SPOCK2, ATP2A2, OLFML2B, VTI1A, SLC8A1, RIPOR2, RBM19, CDH6, NEK10, FADS2, CUL4A, C1orf185, EDEM2, SLC39A13, PRKCA, ATXN2, KCNRG, FGGY, ARHGEF40, ATP2A1, FLRT2, PMP22, DPYSL5, MEIS2, XPO4, NPR3, PHACTR1, ARIH2, SSPN, NME5, CEP85L, NFIA, JCAD, CTNNA3, TRIM38, ELP6, ZNF48, EPS15, CLCN6, PRKAR2A, FGFR1, ZFPM2, PDE3A, PSMG4, CAV2, GARRE1, NCOA2, SESN3, JSRP1, CRK, SCN10A, NECTIN2, CYP26A1, DES, SLC22A23, PHLDA1, RAF1, DOK2, EEF1A2, HOXC6, TMEM115, CFAP74, COG5, PLCE1, CDK6, FAM186A, FPR3, CAV1, ST7, TNFSF12, PLXNA2, SOX4, GFRA3, BTD, MYL11, WDPCP, RBM20, SGIP1, GINS3, SGK3, SYNE2, MYLK, FAT1, TPD52, MUC3A, TERF2IP, FAM241A, BNIP1, MMP15, CNKSR1, SLC4A3, PLPP7, RNF10, LOXL1, TEKT3, TKT, HAND1, LGR5, ABLIM3, CDH11, CYP26C1, SURF1, GNAQ, SH3RF2, NPPA, PLEKHA6, CWC27, SPCS3, NR3C2, TBCA, HLA-DQA1, SLC9D1, CCDC170, DERL3, MIX23, CCDC43, ERBB4, SOX5, APOE, FAM184A, SMARCB1, KCNJ5, TMEM52, SLC30A2, SCYL1, MTHFD1, RFFL, ATP1A2, CBX4, SEC24C, EHBP1, CFDP1, SPI1, WNT11, CYTH1, UST, WNT5B, CCNL1, DBF4B, CDH17, GNG11, GCOM1, STAU1, PRKCD, HDDC2, GSS, SPATA24, COL4A3, RPP25
Column: elife-82459-supp3.xlsx-Supplementary_File_3i-Unnamed_3

Paper: PMC9668334 (part 1 of 3)
